Paper: PMC9903790
Gene lists read by software from the paper's tables and supplementary files (Rummagene). Names were converted to human gene symbols, whatever the organism studied; row order is not kept.

Column: mmc1.pdf-0-known_TF; mmc1.pdf-1-known_TF; mmc9.pdf-15-known_TF; mmc9.pdf-16-known_TF
Caption: distinct distribution of barcodes with >1,000 unique reads was considered to represent intact nuclei (**Figures S1**)  Document S1. Note S1 and Figures S1–S5
Genes (9): MITF, NR2F1, USF2, PPARG, TFAP2B, ZBTB18, SP2, FLI1, ZIC4
